Paper: PMC3866566
Gene lists read by software from the paper's tables and supplementary files (Rummagene). Names were converted to human gene symbols, whatever the organism studied; row order is not kept.

Column: 2045-3329-3-15.nxml--Unnamed_0
Caption: Between **2**  Number of patients who received dose escalation during VDC/IEVDCC1C3C5Any cycleIEC2C4C6
Genes (5): C3, C6, C2, C5, C4A
